Paper: PMC11657021 (part 2 of 2)
Gene lists read by software from the paper's tables and supplementary files (Rummagene). Names were converted to human gene symbols, whatever the organism studied; row order is not kept.

Column: ALL-79-3385-s003.xlsx-S16-Unnamed_2
Genes (77): CARD11 ABCA3 GAB2 IGFBP7 RGS5 CDON SLC16A10 ZNF518B CA2 KLF12 PSRC1 PPM1H TBCK LAMC2 EDARADD SHANK2 ANKH CDH1 ZFYVE28 ZNF718 FBN1 S100A8 WASF3 FAM110B SH3KBP1 ABCA8 CRMP1 WIPF1 PABPC1L ARHGAP20 COL4A2 WFDC2 BMPR1B MEGF6 FYN FBXL17 SIM1 LMO7 QTMAN GRTP1 TMC5 SPINT1 ZEB2 ZNF117 PDE8A NID1 RBM24 EVC2 CYP39A1 KIF5C KRCC1 BTBD3 C1orf115 SEMA6B CDH3 MECOM FBLN7 ACAT1 GNG4 ZSCAN18 CYGB BGN TUBA4A SDK1 IRF6 SASH1 ARL4C MCOLN2 FARP1 DAB2IP ZNF347 SFRP1 PDPN CAPS2 SH3BGRL2 STX18 MED12L

Column: ALL-79-3385-s003.xlsx-S16-Unnamed_10
Genes (64): ARHGAP20 GAB2 RBM24 SH3KBP1 ABCA3 S100A8 SPINT1 ZNF718 TBCK CA2 BTBD3 SIM1 EVC2 FARP1 WFDC2 CDON ZSCAN18 KLF12 SASH1 ARL4C LAMC2 EDARADD WASF3 MEGF6 FBN1 ACAT1 LMO7 CDH1 CRMP1 BGN ZNF117 CYP39A1 SLC16A10 FAM110B CARD11 KIF5C QTMAN IGFBP7 ZFYVE28 CYGB ZNF518B TMC5 STX18 GRTP1 PDPN ABCA8 ZEB2 FBLN7 CAPS2 BMPR1B NID1 TUBA4A GNG4 FBXL17 MECOM DAB2IP PDE8A SDK1 MED12L IRF6 SHANK2 ZNF347 WIPF1 SFRP1

Column: ALL-79-3385-s003.xlsx-S17-Unnamed_3
Genes (74): GNG4 FBLN7 BMPR1B WIPF1 IGFBP7 MCOLN2 ABCA3 SLC16A10 WFDC2 SASH1 CARD11 GAB2 COL4A2 SFRP1 CAPS2 MECOM FYN RBM24 ZNF718 SH3BGRL2 CDH3 BGN TUBA4A MED12L QTMAN IRF6 CRMP1 ANKH FAM110B PDE8A CDH1 WASF3 STX18 CA2 S100A8 ZSCAN18 SEMA6B CYGB ARHGAP20 ARL4C KIF5C DAB2IP LAMC2 MEGF6 FARP1 PDPN SHANK2 TMC5 SIM1 ZNF518B SDK1 GRTP1 EDARADD PABPC1L LMO7 ZNF117 EVC2 FBN1 PPM1H CYP39A1 SPINT1 TBCK CDON SH3KBP1 NID1 ABCA8 ACAT1 BTBD3 ZFYVE28 RGS5 ZEB2 KLF12 ZNF347 FBXL17

Column: ALL-79-3385-s003.xlsx-S19-Unnamed_2
Genes (20): WFDC2 ZSCAN18 BMPR1B ABCA8 BGN KLF12 CA2 MECOM LAMC2 IRF6 MEGF6 KIF5C MED12L PABPC1L WIPF1 ZNF347 ARL4C SDK1 EVC2 ARHGAP20

Column: ALL-79-3385-s003.xlsx-S19-Unnamed_8
Genes (11): BGN CARD11 IRF6 DAB2IP BMPR1B SASH1 EDARADD FBXL17 RBM24 ACAT1 S100A8

Column: ALL-79-3385-s003.xlsx-S19-Unnamed_9
Genes (5): CDH1 FYN BGN IGFBP7 KLF12

Column: ALL-79-3385-s003.xlsx-S19-Unnamed_10
Genes (6): COL4A2 CDH1 TUBA4A MECOM EDARADD GAB2

Column: ALL-79-3385-s003.xlsx-S20-Unnamed_12
Genes (1946): EFHC2 PPARGC1A PHOX2B IL23R OR4K1 OR10G3 PPP1R3E CCDC89 RPRD2 CLUL1 DNAJC10 KLF1 PLA2G4E IZUMO2 DGAT2L6 WIZ SRRM1 SLC25A42 RTN4RL1 SMYD2 ALDH3B1 GSX1 TMEM62 CD81 WIPF3 AKR7A3 CDHR1 OPCML SLC2A2 SASH1 NXPH1 AP3B2 MAGEB16 LYZL1 CFAP251 TMEM168 MCF2L ADGRB1 VSX2 BPIFA2 MAPK6 BMPER EGFLAM COX4I2 DNAH17 TMEM184B SPEG S100A8 UXS1 WNK4 HID1 NXF3 FAT4 GDAP1L1 TTC33 CYP39A1 POLA2 CORO2B FGD3 FAM184B IFT172 ADCY5 ZNF57 UTP4 PRKD1 TMPRSS12 CHST7 CLNK PIGZ ALX4 GML AJM1 CBLN4 GZMB SPSB1 TMEM63B RSPH14 ADAM20 MAOB ZNF790 DIO3 SLC17A1 SLC12A6 LONP2 FBN1 ZNF627 UGGT2 RAB8B CHD6 TRPV3 KCNH4 MAGEC2 ZBTB20 CELF5 FAM110D ZDBF2 ATOH1 ANKS1B CFAP77 PDX1 PAG1 SOST LANCL2 LMX1A MVB12A OR5J2 ZNF703 CCSER1 CHTF18 TSC22D4 OTULINL VNN2 RMND5B AARD ESYT1 CHMP4C NEMF CACNA2D4 C6orf132 ADCY9 NSMCE1 HAS1 ULK4 PIP4K2B RYBP RALGPS1 PGR KRT76 SPACA3 THSD4 ZNF454 PROP1 ZNF738 EIF5B CUX2 MIOX CCDC106 SLC35F3 CYTL1 GCSAML AQP12B ZNF718 OCA2 SLC12A5 ADGRD1 MMEL1 CABP7 CFAP410 ELOVL1 DCAF12L2 ZNF346 ADRB2 PTGES ENPP6 UBE3A LIN7A ARHGAP23 KDM4B ADAR MAP3K10 TMEM115 RXFP4 TNFRSF8 ONECUT2 TOX PTGER2 NBEA GRK7 BDNF ZNF503 OTX2 CCDC183 ESRRB GUCA2B KRABD3 B3GNT3 TNXB SEMA6A SPATS1 GPX6 ATXN7L1 LRRC66 MED9 CATSPERG GJC2 BARX2 DMC1 STK32B EVI5 ZFAND2B ASB18 FSCN3 HS6ST3 AMER1 HAND2 MRPL23 TPST1 TBXT SLC49A3 CDC42BPB ZNF180 IGSF21 CENPH CORO6 UCP2 CHD5 SYTL2 TCAF1 SLC11A1 LRRFIP1 DIXDC1 ARHGEF18 MYH1 SETBP1 PDGFRA TIGIT RIMBP2 FHAD1 GOT1L1 AVPR1B COX7B2 IMPG1 LZTS2 DENND5B NFRKB MT1A ASB2 DUXA TCP10L GSTA1 RHOT2 GTF3A PRKX SHISA6 HEXIM1 MTERF1 NAGS SULT2B1 DRD1 FRMD3 PARD3 MIP ZDHHC19 XKR5 TRHR BEST4 CNTNAP5 EFNA2 RCAN2 ASPHD1 CFAP73 SEMA6B SLC34A3 KLHL29 CRACDL C3orf52 TCAIM MAGEA4 SLC27A3 GTF2H4 EBF2 AIF1L NELFB CXCL5 NPTX2 TAS1R2 TACC3 CSMD1 RGL1 CCDC175 PUM3 ZNF396 ADAMTS19 SFN HOXA7 EHD1 SELENOV GNG13 PLEK2 ASAP1 KCNH3 STK38L STUM LAMB4 TECTB ZNF608 TBX2 NRBP1 SLC16A8 KNDC1 JSRP1 BTNL9 CT45A1 DKK2 NHLRC1 GPC5 ARHGAP31 CHST2 SRY RASGRF2 WNT16 SEMA3A AHCY LRIG1 ALDH1B1 ESPN TEAD1 BRSK2 SLC6A18 BRINP3 GSTA2 CAMKV WRAP73 DYNLT3 ATP6V1C1 HOXA9 TBL3 IWS1 FOXE3 SPATA18 COX6C FAM3D MEOX2 SLC5A1 CSAD PRTN3 SCUBE1 MPO MMP20 DIP2C DSPP MTHFD1L NAB2 GREB1 GBX2 ALKBH8 HECW2 PWP1 CXCL9 CREB3L3 JPH3 TMTC3 KCNV1 HELZ2 ENTPD3 RASEF KCNJ12 LMO4 PTN CACNA1B NR2C2 JPH2 MYO7B PRSS1 TNFRSF19 GAREM1 GNG7 KCNN2 RAB32 EFNA3 SLFN12L TAAR6 TMEM167B ELMO1 SLC16A12 NIPAL2 IGF1R TRIM31 ZNF347 NET1 VAT1L HAND1 IGFBPL1 SH3TC1 NAALADL1 SCFD2 FAM167A TLL1 SLC19A3 FAM162B MTMR7 RNF144A NR2F6 GLIPR2 HES3 PPP1R3C RNF157 DNAH11 PGLYRP1 PLD6 USP30 NFKBIE CLTRN GRIK5 IGFBP4 SPG7 OR56A5 SNX8 TTR GFPT2 EFCAB11 LRRC8B TGM1 CTU1 TNR TMEM128 TMEM86A EPHB4 FMR1NB EPHA4 OR6X1 MEGF6 ADGRA1 PLAAT2 STK32C SOX5 CD300E GATA5 CBX4 SNX9 GPAA1 IL21R TG GPR119 ZNF446 PI4KB DYNC1LI2 ARHGAP20 NEK9 AHDC1 IFI35 DNAH10 TIMM10 SELENOM DUSP22 BHLHE22 GCM1 HMCN1 KIF3A PLA1A RASAL1 FAM178B OLR1 HTR1E CPA2 GLCCI1 NADK SLFN5 NALF2 ANKRD55 SH2B2 SYNDIG1 MTMR8 CST6 CSPG4 SAMD14 CHST11 OR11A1 CAMKMT OR7G2 AGBL2 TUBA3E NKD1 SECTM1 TIPIN CORIN TRIM42 AATF CNTNAP2 DLK1 SLC2A4 ABAT CAMTA1 CDX4 PYY IL18 BNIP3L KANK1 SLC9A9 DLX5 VWC2 PLXNA4 GABRQ RTKN SHISA2 MECOM PLEKHG1 ZNF681 CEMIP ADAMTS17 NOD1 GRIN3B GPR142 POLL KIF6 LATS1 PRPSAP2 ARHGAP40 SORBS3 LGI3 GPR139 SSB RPGRIP1 PCNX3 XKR6 MRFAP1 PDE4A KIF7 SNTA1 PRKCE ERICH3 ZNF671 SLC16A7 RETREG1 GJB5 FAM24B IGF2R ADARB2 SCML2 KCNA4 SIX3 MCRIP2 KSR1 XDH SPINK9 STOX2 NRL ABCA4 IFNA8 ZNF185 AXIN2 BIN3 TROAP ARHGEF16 GCM2 NYNRIN SEMG2 RTP2 MRM1 SYT16 NECTIN3 CATSPERZ HLA-E TMEM161A NMRK2 RAB38 IL12RB2 STON2 ADAMTS9 C2CD4A DOCK10 WNT2B LHX1 ZNF354C DCLK3 STARD7 ZNF469 KRT5 OR11H4 GADD45G DOCK4 CYYR1 CDH1 CRACD ARHGEF6 CCL25 TRABD RPL36A LIPE TRIM40 BRF1 FXYD2 CLDN11 OXGR1 ASIC5 ZDHHC2 TFR2 CCDC85B ZNF609 HECTD3 PTDSS1 ZNF284 MORN3 COL21A1 STXBP6 NR2F2 CCR6 ARL8A SRRM4 KLF3 HDAC4 CCNP LEKR1 CCDC171 MLLT3 AKNAD1 GINS4 SUPT20HL2 MGAT4C LNX1 PTF1A PPP2R2C FOLR3 METTL27 ZNF93 HSD17B2 BCL2L15 COL1A2 GRIN2D GAS7 CA9 ZFPM1 RFX7 CREG2 NXPH2 FOXK1 EHMT1 CPN2 TRABD2A NCAM2 C2CD4B SLC2A5 ZNF85 SYT8 QPRT KLHL34 SLC13A4 ERN2 SNX29 IL17B ACTN3 NEURL1B PTCRA PIK3R6 XKRX GPM6B AGAP2 CCDC157 TLX3 TMEM121 FGF10 SMCO4 WNT7B SMYD5 GABRB1 ASCL2 SLC8A2 EOGT C18orf21 UCHL1 TRAM1L1 IL27RA NPHS1 DIRAS3 SLC17A7 ATCAY NDNF ZNF117 TAL1 CD19 NLRC3 ANOS1 OPRD1 OLIG2 CFAP46 NBPF9 SPIRE2 CAPN6 LIF ILDR1 ROPN1L MCMBP TUB LRRC26 TUBA3C OR1K1 DPYSL5 MACROD2 SLIT1 ZNF648 NKAIN2 WDFY2 ZNF606 AGXT NKX6-1 USP10 RASA3 TMEM117 LSM14B EXOC3L4 TSNARE1 CAPS2 POP7 SLC6A3 TRIM61 INAFM1 TBX4 HLA-DPA1 IGFL3 CALHM1 APBA1 NTSR2 HEY2 CBR3 SLC16A10 SCAP ZNF799 DAB2 XIRP1 CLEC3B SYT10 ABCC8 DCC GIPR B4GALT7 PCK1 GALR1 IL7 ARHGEF26 C1QL1 PRDM11 MOGAT1 LRRC30 GRID2IP GIMAP7 SEMA4C CD22 PROKR1 SAMD12 SLC5A4 GATA2 ISM1 EN1 CYP2W1 FBXL7 ZBTB3 TBC1D26 LRP11 HOXA3 PCDHB2 ISL1 MED20 MAST3 BTBD19 KCNA10 TPM4 EEIG1 OR4K2 TAB1 TENM4 PRSS55 PTGS2 GRHL3 PLPP4 DNAI3 TRPM5 CRYL1 SLC4A2 IFIT1B CAVIN4 NID1 SHROOM3 OR13A1 CYP4F12 ACKR3 ARHGEF17 FGF11 CCDC61 ACVR2A AGPAT4 COMP GRHL2 GUCY2D ACTL8 SLC35D4 PPP1R16B CLSTN2 NFXL1 PRDM6 HELT ISG20L2 GULP1 F2RL1 OMA1 YWHAG RORA UBXN10 OLFML3 NUCB1 RSPO3 HOXD13 CCL11 PTGDR2 COPRS BGN HTT COL18A1 SERPINA12 PERP RADIL HLA-DOB TTC39A NMNAT3 LRMDA CYP26C1 PRSS8 MEDAG TSPAN18 MEI1 TXLNB TMEM26 FRZB PPM1K CIMAP1C AOX1 DSCAML1 FLCN VARS1 DLGAP2 UTP20 NFIA P2RX3 KIF5C ZNF582 ACP4 GTSF1 KCNT1 UBXN1 CEACAM3 NTNG2 INPP5A USP6 SFRP5 MSANTD1 TFDP3 HOXC9 CYB5R4 HOXA6 CDH22 EIPR1 DENND2C AIM2 TMEM9 MTHFD1 CDON TRIP10 GCK PCDH11X CTSG ABRAXAS1 CLC NTM METTL21C ADSS1 POU3F4 SIM1 MYF5 TMEM37 GRXCR2 GATA1 OLFML2B PRKAA2 GALNT14 BMP15 SLC10A4 THBS4 NEURL1 DPF3 ATP2C2 PPP4R3A F10 IL12B C1QTNF4 COL4A2 GPR37 APCDD1L EMB SLC2A13 LRFN1 FGF17 MAN1A1 ADORA2A MYORG MSX1 LIMS2 RNF43 TRIL EMC2 CLN8 BMAL2 OVOL1 ZFYVE28 SLC47A1 KCNN3 TCERG1L CABP1 SACK1B GRIK3 CREB5 GC CCER1 NBEAL2 DGKA PAX1 AFG3L2 APPL1 SHISA9 NLRP6 PCBD2 ALKBH5 OSBPL10 SLC12A1 RAB15 GDF10 ZG16B CCL28 ESYT3 CHST13 SLC7A14 ITGA8 REEP4 NR2E1 LHX5 TLX2 SYNPR SLC16A5 PGAM2 GPR12 TRPA1 SLC33A2 BLOC1S4 ZNF710 ALDH1A3 EFHC1 XKR4 DLEU7 GPR37L1 TSBP1 NECAB2 LGI1 ANKRD22 ZC3H3 SH2D1B BAHD1 ARHGAP15 C6 ATP9A KIAA1614 ITGA9 MCOLN2 LSP1 BSPRY ZNF709 SMYD1 SLCO5A1 OBSCN IL17D EIF1AY MRAP2 HTN3 GAB2 C1QL4 FKBPL EPOP LRP2 SLC12A7 CYB5R2 COLEC10 FGF23 C8orf76 RPF1 HOXD9 SNX22 PDE7B MPP2 LRP1B PKIB CFAP100 CATSPER4 GPR83 EGF VAX2 CLEC16A PHF20 IFI27L2 PRKCZ LCP1 C1orf146 ACOT7 SCAND3 C5orf34 GRK1 MMP27 DCLK1 NT5C HLX OSBP LMTK3 PHKA2 GLI2 RASGEF1A CLASP2 SP9 EFCAB9 PF4V1 RBFOX3 HADH SCLY MYL5 NDUFA5 EZH1 COL5A1 ITK MOXD1 LYL1 MID1 IMMP2L PRR14 NACC2 CRABP1 SNAP47 RASL11A ZNF385B MAML3 TMEM35A CCDC149 FNBP1 NR2F1 NPPC MLLT1 GPR78 ZNF587 GSTP1 PTGDR SHC4 IL17C DISP1 RCOR2 HMHB1 CDK4 LRP5 TCEA3 SATB2 HOXC13 NPC1 FNDC1 TMEM125 SPOCK1 HIRIP3 TRAPPC10 SEC14L5 SPATA21 ZNF7 EXD3 PPDPFL PPY CLDN6 FBXO32 ICAM3 DBX1 SGPP2 FBXL16 HCK SLC12A9 PHOX2A KLHL21 PIK3CD RASIP1 ALX1 PAQR9 HPX KLHL26 RXRB REM1 NODAL GPR148 SLC35A3 CLEC4E PBX1 SPATA31E1 SULT1C4 CYP2A6 CIMAP3 TLR9 GBP4 NOBOX ARHGAP45 TLR5 POLR2A RPH3AL OR4S1 MUC5B ARHGEF28 PIWIL1 TRHDE GPSM3 FAM53B NPY5R FARS2 PDRG1 RIMS4 TNFRSF11A MYO1F ADAM17 ZAP70 BOK NKX3-2 FCGBP TENM2 CARD11 RFLNB ZC3H12C ANO8 TASL PRKAG2 NUDCD3 PAFAH2 OR2T3 BLM NUMBL FADS6 TSHZ2 LOXL3 LTBP1 PRR15 SELENBP1 FOXN3 DNAJC6 RASD2 ATP6V1B2 PYDC2 PPL PIK3AP1 CDK5R1 WDR86 B4GALT6 MTHFS YBX2 ZNF471 TOMM6 ACTMAP LMTK1 SNTB1 COBL STK3 RAB30 L3MBTL4 CPLX1 FOXF1 HCRT NYAP2 ZCCHC24 PIWIL4 IGSF10 THBS2 LRRC14B ZIC1 PRICKLE2 TLCD5 COLGALT2 DEFB1 KLF5 F2RL3 ZACN TMEM59L KIF26A SLC7A5 GALNT9 POU2AF2 TEC ARHGEF10 UTRN GZMH MCM2 PANX3 SNX32 SERP2 WFDC6 RSL1D1 SUSD3 MAML2 DPM2 PRSS50 GTF3C6 ZNF677 FIS1 CA3 ABHD18 NOTCH1 CSRNP3 TCEAL2 FOXA2 CFD CPNE6 IKZF1 POU3F2 IRF8 NANOS3 RNF220 OR10A5 EPHA2 ATP10A MTTP PZP SOAT2 RFX8 EBF1 EHF PDZD4 SLC22A24 MAP7 PCSK2 SLITRK3 GRAMD2A MAPK8IP1 PHACTR1 NBAS RGS5 OR4A16 LPAR3 DAB2IP EP400 ABCA3 CHCHD1 BNC1 CDK2AP1 NCAN LAMA1 WNT10A TMEM132D NEU2 AP1M2 ANKLE1 APC NRIP2 RFTN1 TMPRSS11D VRTN COL23A1 MYH3 STMN3 STX18 SLC1A2 SYN2 CFAP20 TRIM29 HLA-DOA SOD3 GALNT3 BMP8A STON1-GTF2A1L DGKZ NTPCR CEP135 SFRP1 OSM ITGAE RASSF10 SPEF2 IQSEC1 ZNF280C DDAH2 ABCC2 PPM1L CAPN14 STK33 STX8 ZNF804B SLC51A ABCA8 ARR3 NR5A1 C1orf115 ADAMTS18 RGS14 NLRP4 NAV2 KLHDC4 GPR35 CIBAR2 HIC1 IL1RAPL2 SYCP2L SLN PITX3 KSR2 BLOC1S5 ABTB2 FAM241B SLC41A2 BICRA CATSPERQ XPNPEP2 LIPK HEXA LMOD1 TIE1 CDK19 PCDH17 YIF1A SACK1H ACAT1 PTPN14 PDE1C SHD GDF7 ZNF417 PRRT1 CDH12 NECAB1 PACSIN1 MIIP CBLN1 PAX4 SYT6 AQP12A PER2 FLG ID4 GPR101 SESN3 HOXA13 ELOVL2 CCDC152 C7orf57 MXRA5 NPM3 TMEM45B PRMT8 NOTCH4 MAGEA1 HLA-DPB1 MDC1 ITPR2 AGMAT DUOXA2 VWA5B2 R3HDML SPTSSB HECW1 TBC1D1 SNPH ONECUT1 ADAMTSL3 HLA-DMB HBE1 EVX1 NEUROD1 SPRY2 ZNRF3 FREM3 MISP R3HDM2 ABT1 MUC12 PSMD9 TMEM154 CELF6 ZSWIM6 SUSD5 GALNT17 PRDM14 SMCO2 NTN1 EPHA7 TF PLXND1 ERRFI1 RBM33 ATG9B ELOVL5 ARMC3 SPTBN1 TMEM266 RFLNA OR4M1 KLRG2 MS4A5 SEMA5A SDK2 SEMA5B CA5A DEFB123 ZCCHC3 WFIKKN2 WNT4 GEMIN5 MYO15A SND1 TBC1D24 LDLRAD3 CBS CRIPTO3 PDE4C RNF222 LRRC3 KRT19 MIXL1 ARNT2 CCK FAM110B SRM SFSWAP DAB1 SKOR1 NSMCE2 B3GAT2 PLCH2 EBF3 KLRK1 MAGI2 NUB1 TTLL8 HOXB13 HIPK4 C8G GRTP1 GOLGA7B ZNF559 PLPPR3 CDH4 CCDC177 PAX6 OBSL1 SLC2A7 CLIC3 DNAH2 C19orf18 PLXNA1 NAT16 TNS3 KCTD17 ZFP36L1 MAP10 KCNJ5 SCAMP2 NMS ZNF749 WFDC1 GAST CNTNAP1 MUC21 KIF1A SOHLH2 PDE12 TTC29 IGFBP2 FBXO27 ANPEP CAVIN2 IGFBP7 RXFP3 SOX7 LOXHD1 LRCH3 C4orf51 MDGA2 ALDH7A1 SORCS2 APBB1IP LRRN1 CD300A PCOLCE2 CHRDL2 MAPRE3 FBRSL1 TFCP2L1 SPAG5 CACHD1 SHANK1 CTNND2 SOX21 TCF7L1 MRGPRX4 WFDC2 PLBD1 PRDM5 SPR HCN2 RIPK4 PGLYRP2 ATP10D LAMC3 GLP1R HOXA4 ERICH6B CHCHD3 ALDOB CDH13 FAM81A MYL11 PTCHD4 TBCD CACNA2D1 OTX1 PPM1H PPP1R14A STMN2 EPB41L4A SPNS3 HLCS CLPSL1 CCAR1 PCDHB15 MORN1 IQCF5 NT5E P4HA3 DYNAP C2orf78 TP73 NOL4 NOM1 RGS6 EN2 ZKSCAN1 IRF6 LZTFL1 C1QL2 SLITRK4 GSR FASLG LMO7 GRIK4 ZNF341 MAS1L CACNA2D3 BATF KIF26B APOB IGFBP5 TSPAN10 TMEM132C ADCY4 COL19A1 RFX4 ADAM23 ZNF20 H2BC12 LARP1 JAK1 CSMD2 ADAMTS16 C1orf53 NFKBID CFAP418 PNRC2 CACNA1E MFAP4 GJB4 DPP10 TSPAN31 SLC17A6 ZNF423 C1QB FOXF2 MYLK3 UNKL PLA2G4A UBASH3B LHX9 POU2F2 C6orf15 ADAP1 PCSK1N AANAT CCDC198 SECISBP2L NGEF RAB6B CFAP47 MCTP1 ARX LINGO3 LETM1 DNER MEGF8 SNX25 CACNG1 KRCC1 JAKMIP3 GRM6 TMEM229B RBM22 PLK5 ARHGDIA PCSK1 SCGB2A1 TSPAN15 ZIK1 OLFM4 MISO1 CYRIB NEFL PRKCH NKAIN3 FOSL2 FAM107B AMZ1 NAMPT NRN1 KRT15 LIN7B ATP4B ZFP64 TNFAIP3 AICDA CLEC17A PLEKHG3 HLA-DQB2 VWA7 MAGEF1 CD6 GPC4 C22orf31 MAGEE1 DNAH3 LRFN5 ADAMTS5 BEND2 MN1 FBXL22 ST3GAL6 ZNF501 VSTM2B ARC ENPP7 URAD PLEKHA6 IL16 ETV6 CDH2 IFFO2 TMEM167A AHSG LVRN CCDC146 EPHA6 PLXDC1 ZNF460 SOWAHB TRIM62 KCNK4 CORO1C DDX39A TRIM26 SLC43A1 GLB1L2 ACYP2 F11 FAM163A PAGE3 RBM11 CYGB MYOM2 PRLR NRK PABPN1L ROR2 MOB3B SLC35D3 PRR18 B4GALNT4 PABPC1L TMEM184A PLEKHH1 CYP26B1 MYT1L ZNF165 GPR180 CAMK2N1 KPNA4 SPEF1 MAN1C1 KRT81 ANKH HLA-DRA FGF6 PDSS2 FOXN4 FAM20B GAL3ST1 ZDHHC22 STC2 SPMIP5 SLC9B2 SCRT2 FGF20 LCN1 RDH13 MYOD1 FAM131C BMPR1B HOXB3 MCC ARID3C CKMT1B DOC2B MATN3 TAFA5 RBM3 GNA12 ZNF787 ANTXRL LRRC31 MMP7 OTOP1 IRF2 GUCY2C IDUA MYO5B THY1 LIX1 USP2 LMF1 CMTR1 LAGE3 CBFA2T3 GDF3 KCNS1 UBD ST8SIA5 SFRP2 PPFIBP2 PLXDC2 DTX1 EPPK1 VSTM2L KLF12 SLC23A2 FBXL17 WASF3 ZMIZ1 NOS1 MGMT OAF FAM20A EDRF1 STAB2 NPTXR NFATC4 NUAK1 QTGAL BHLHE40 MYL2 EBF4 SHLD1 MKLN1 JAM3 SHANK2 FOXB2 CLINT1 SNCAIP BCL6 C10orf90 DGCR6 ARAP1 ARHGAP22 SP3 SLC25A37 ZNF441 FARP1 FYN PVALB FLRT2 PRSS12 AMFR OR2AE1 AWAT2 LPP FER1L6 CELSR3 ILDR2 FBXO41 FOXD1 CPQ COL26A1 RALGDS HEXB HUS1 IKZF4 DAPL1 SLC6A13 SFRP4 VIPR2 KIAA1755 MIEF1 LASP1 TMEM175 GAPDHS CDH3 SPTSSA CCDC33 GP1BA CD72 AP2A2 PADI4 FOXI2 MRGPRE SNORC UTS2B PGAM1 GJA9 CDH6 PDZK1IP1 ADAM11 HEG1 FZR1 SLAIN2 TLCD3B MYO16 CELF3 C21orf58 LHX4 GPR39 PKD2 RUNX1T1 SERINC5 MYO1D PODXL2 CCDC154 TMEM132B CLMN HOXD3 TLCD4 NOTUM PRRX2 UNC13A KIAA0513 PTH1R ALPP ZNF518B CYP1B1 KRTAP4-11 TPSD1 ECRG4 SLC9A3 ZZEF1 LCN6 UBE2U BCL9L BTNL2 TARM1 RGS10 NKX6-2 CDK16 EXOSC2 EPHB1 ZNF697 SLC6A17 ANKRD44 SSH3 WWOX SMCP EMILIN2 MINAR1 HOXA5 ANKRD23 ENOX1 PRKCQ TNFRSF17 IL18RAP PKNOX2 CERS6 MSI1 ISCA1 AFF3 SAMD9 GPATCH2 JAKMIP1 QDPR ZBTB44 CRY1 HS3ST5 OR11G2 THOP1 P2RY1 CDKAL1 NAV3 LMCD1 BAG4 ALLC ZNF420 CALY DOK5 CTTNBP2 ZNF140 MAP3K12 GALNT13 KIF19 VWF PNMT JMJD6 TTC24 GRHL1 HOXB1 MGAT4A MLANA OR2Z1 PODN NHSL2 RNASE7 SCML4 TEKT1 DISP2 SPP2 MKX PLA2G5 RSAD2 TFAP2B CDC5L A2M TMEM145 KDR BTBD17 DNAH9 MDGA1 FRY CLCN4 HS6ST1 PPM1E ADM2 MMP13 VAMP5 C4orf50 ZNF395 ST8SIA2 ZNF853 KIF2B USH2A KLF13 NFIC SV2C HUNK SLC6A11 GPI SLC40A1 SLC1A1 GMDS SSR3 KRTDAP SCMH1 ROBO3 ROBO1 AKR1B10 CSF2RB

Column: ALL-79-3385-s003.xlsx-S23-Unnamed_3; ALL-79-3385-s003.xlsx-S23-Unnamed_6
Genes (46): SUSD1 TAS2R19 ZNF440 NAA10 DNAL1 ZNF695 CXCL1 ARL10 SPTLC1 METTL5 PTPMT1 FBXL6 UQCC6 MLYCD KLHDC8B MCTS1 UBE2D1 USP50 NBPF14 GCLC NAP1L1 DNTTIP2 SLC25A12 AIP ACADM BLMH GNPAT SMC4 FBXO3 NUDT2 SLU7 CD99L2 API5 TATDN2 MECR CCDC25 PTGS1 MPP1 ZNF691 ISOC1 SDHAF1 NAE1 COPS6 TTC4 SLC25A15 ING1
